Paper: PMC11133395
Gene lists read by software from the paper's tables and supplementary files (Rummagene). Names were converted to human gene symbols, whatever the organism studied; row order is not kept.

Column: 41467_2024_48615_MOESM4_ESM.xlsx-Sheet1-Supplementary_Data_2_Fluorescent-labeled_flow-cytometry_antibodies_used_in_this_study
Genes (16): CD14, CD8A, CD19, CXCR3, IL3RA, CCR10, CCR6, FUT4, CD4, CD27, CD38, NCAM1, CCR7, CCR4, THBD, CXCR5

Column: 41467_2024_48615_MOESM5_ESM.xlsx-ST3_Identified_peptides_in_pro-Unnamed_5
Genes (173): ANXA6, EIF4G3, TOMM20, EEF2, FTSJ1, BUB3, SMARCC1, ITGB2, PAX5, OTULIN, TRAF3IP3, GOLIM4, PPIE, LMNB1, RPL36, SRRM1, IP6K1, GLS, PHF19, LCORL, LAMTOR1, KIAA0930, LBR, TUBB4B, FDXR, CIC, SARS1, TSC22D1, PPP2R5C, MLEC, KRT10, PGAM5, HNRNPR, UTRN, MAP2K5, NUP160, MTCH2, SNX11, MATR3, ABCF1, ACTB, HMGA1, PIGG, VPS35, PCBP2, GOLGA4, GAPDH, PICALM, MPHOSPH8, ARHGEF18, IKZF1, DNMT1, LYPLA2, LONP1, HNRNPD, LARP4B, HK1, CUL4B, NUP210, PPIP5K2, TXNRD1, ATP5F1B, HNRNPL, SYMPK, TRMT5, SAP130, GMIP, FNBP1, PTPN18, RDX, SMARCA5, PPT1, NCBP3, PDIA4, ESYT2, CCT8, TXNRD3, KAT8, LIMD1, DCAF5, KIF21A, MACROH2A1, USP11, LMNB2, EHMT1, NCOA5, SFPQ, DRAP1, FAM193A, RSL1D1, HNRNPA1, KSR1, GRK2, ERVK3-1, RPUSD2, PHACTR4, SRGAP2, BCL2L12, NPLOC4, CLASP2, HMGN3, SRSF4, SLC35A3, PSMB2, NAP1L1, TMPO, GTF2I, XPO1, CNTROB, RPL4, PHF1, NAPA, BORCS7, ALKBH1, NUCLEOLIN, DDX31, GGA1, ACIN1, ADPRS, ZC3H4, ELOA, CNPY3, PLEKHM2, ARB2A, RPL14, ECHDC2, DISC1, PPA2, HNRNPM, CAP1, SNX25, LILRB4, NELFE, HSPA8, SMAD5, RPL7A, NPM1, HCFC1, FUBP3, ETFB, GOSR1, VKORC1L1, ING5, KCTD17, TUBB6, ZFTRAF1, ARMCX3, FASN, PLPBP, HLA-DQB1, NARS1, RPL8, LSM14A, FARP2, SF1, DDX3X, ARHGAP17, KIF2C, SYNCRIP, RAVER1, HDGF, MB21D2, VPS11, PEBP1, PGGT1B, UBAP2L, SPC24, ARHGAP27, TALDO1, TTC5, FXR1, RASA1, FAAP20

Column: 41467_2024_48615_MOESM7_ESM.xlsx-tmp-Unnamed_1
Genes (1934): ATG4D, SLC35B4, LCN10, CMAS, PIGL, PLEKHA3, MAGED2, LARGE2, CYP4F12, ZNF619, DCLRE1C, COX4I1, AGL, EPB41L5, THOC3, KANK2, CRLS1, PEAK1, HMGA1, ZBTB32, BAD, MCUR1, ATRIP, FOXN3, ARPP21, EAPP, MCPH1, RALGAPB, TMEM14C, STRN4, POM121, ACBD5, ITGB7, FAM193A, METTL21A, NUDT21, PIGS, FUNDC1, STAMBP, RABGEF1, PGM1, SELENOT, NUP37, METTL22, SIL1, ADPGK, PPP1CB, PSMC1, RFXANK, VPS53, MED23, CWC22, TMEM39A, COX15, ATP5PO, C11orf58, LSM14A, SEC24B, ZNF785, CPNE1, BRIX1, COG2, TAF1D, SGMS1, YDJC, FAM3C, MTA3, KIRREL3, PEX11B, ELF1, FANCD2, SPATS2, PDSS2, APC, CNOT6L, MIXL1, IKZF1, PAFAH1B1, RPL9, ZSCAN32, CPSF7, METTL5, TWF2, FBXO11, RWDD2B, GTF3C3, ATG10, RPS6KA1, GIT2, FHIT, EEF1E1, EIF4EBP1, MEI1, SLC9C2, AGTPBP1, HIP1R, CDC123, RBM18, SDF2, RAB9A, GHDC, CTBS, SUCLA2, PSMA2, SF3B1, FAF1, LIG4, RIC8A, ARL2BP, FAM111A, NTHL1, RNF25, AQR, URGCP, RANBP2, ERVK3-1, DSCC1, KIN, STXBP4, PRDM4, RNGTT, INVS, SRP72, TCP11L1, MAST4, NKAPD1, KATNIP, ZBTB48, RAB8A, ASNSD1, RHPN1, ZNF510, PTP4A3, LRP8, STARD9, PTPRA, ENGASE, NEDD8, TAF1B, TAB3, ST6GALNAC6, PTEN, WDR46, ZNF384, CMC4, DTX1, DCUN1D5, TMEM167B, PIGB, WDR18, COPS7A, SLC52A2, DOCK8, PPP2CA, BRME1, LRSAM1, RNF121, GMIP, IFNAR2, FNTA, RMI1, RPL37, CALR, POLR2C, ARV1, ZNF235, RWDD3, MAP4, ADPRS, TMEM208, PLAAT4, SLC2A8, ATG5, MED6, RAB28, TTC16, ANAPC10, NECAP1, AFG3L2, PSMG3, ZNF586, RARS2, MAPKAPK3, SEPTIN9, TNPO3, GALK2, AAAS, ABHD14A, ERICH1, FAM114A2, ZMAT4, TBL1X, MCMBP, SERPINB8, COMMD7, EMP3, RCBTB2, ZNF75D, POLDIP2, NAA50, HMBS, TRMT1, PCMTD1, PTGDS, SLC30A9, DCTD, SCAMP3, TKTL1, EIF3C, ANKRD54, HIGD1A, CHCHD1, FECH, ANAPC4, STING1, MYO18A, FBLN7, MARCHF8, GBA2, SPEN, CCDC137, EXOSC7, CRPPA, ARIH1, SEC23IP, SLC38A9, CHCHD6, STAU1, ZMAT1, IRF3, CD27, TMCO1, LY86, ARHGAP15, PPP2R2D, EFCAB13, FBXL13, YIPF6, DESI1, MRPS7, GSDMD, RIPK3, KIAA1191, ZWILCH, PPIL4, TBC1D10A, UBE2D2, CEACAM21, RWDD1, COQ7, DHX30, AP4B1, PPP1R7, SDE2, WDR86, RECQL, KLHDC2, DONSON, SLC37A3, RIN3, UBE2L6, PKD2, PARD6G, ILKAP, PSME1, BRD10, TNFAIP1, NIFK, PDE4B, CHD6, FIP1L1, TRAPPC10, SSH2, SAFB, AP3B1, WAS, BCAS3, STARD3, PSMC6, GCN1, CYTH1, DNAJC28, SLC39A1, HNRNPLL, CLN5, ATOSA, ZNF333, ACVR2A, MFNG, C5orf63, RHEB, ERMARD, TRIP12, ZNF326, RNF157, TSACC, TBP, ZNF226, RRP9, RGS19, SLC2A11, JAKMIP2, ARMH1, TIAM2, PTPRC, IQCE, DDX31, XRCC1, APLF, ATG4B, PAFAH1B2, CEP44, SLX9, PRKAR1B, NEDD1, RELL1, UROD, FXR1, CAP1, TMEM38B, PLPBP, ZNF432, PMVK, EEF1AKMT2, PRXL2B, IPPK, CDK5, SRPK2, MSH3, LYPLA1, PTRHD1, MTMR10, RPL5, TPCN2, CNIH1, SLC38A7, LMBR1L, IAH1, MYDGF, TOMM40, CDC5L, ZNF85, PARP16, FBXO42, THOP1, GUF1, PNN, PDXK, PCK2, PHF14, RIT1, DCAF6, DYRK4, ACSL5, CLASRP, CD4, CNOT10, RNF170, XKR8, BABAM1, FDX1, MSANTD4, TTC21B, KRABD4, DAGLB, SYNCRIP, B9D1, LRRC63, MLST8, ARHGEF19, BRCC3, CD48, SUSD1, GORASP1, BIN3, PRDM10, KIFAP3, SIRAL2, TMEM91, HDC, LOC102724023, SFI1, MAP2K5, MKNK1, TSPAN32, RPS6KA5, ANKH, G2E3, AVL9, NCBP3, DEPTOR, HEMK1, MAP3K5, NELFCD, ASPHD2, ZNF671, CTDP1, ISG20, PTCD3, PPP4R2, HTR2B, ETAA1, XYLB, KLHL12, LRP10, DNAAF9, ACTR1A, EPS15L1, CEP89, MPPE1, TSNARE1, UTP18, CD1D, DIAPH2, TRAPPC8, OTULIN, PARL, RB1CC1, CTPS1, MKRN1, ATG9A, RHOA, PRMT7, JAK2, GLYCTK, MED27, NOC3L, FNIP2, SMARCA4, CMTM7, SPPL2A, ALG12, TBL2, TMEM117, NUP54, CA5B, BCL2L12, UBXN4, NUP85, TANGO6, UBXN7, COL9A3, FASTKD3, BTD, FAM178B, ZNF592, ZNF573, CREB3L4, NR3C1, CLPTM1L, WDR91, GOLGA1, SCRN2, TAPBP, GPHN, ENG, TTC39A, VPS45, PNPLA8, MAP7D3, ERGIC3, MT1F, PIGU, DCAF15, SNX12, TASOR, TIMM17A, ODC1, PPP4R3B, XPO7, PHKB, PACSIN1, PCCA, MPPED2, STX8, P3H2, YME1L1, ELF2, BAZ2A, ZNF286A, HSPA9, ARHGAP19, TEFM, KCNA5, SRP68, ASB6, BTBD16, MAN1B1, AKAP10, TRAF3IP3, CCDC126, KIAA2013, FA2H, CDIN1, GMFG, EIF4G3, IFT20, KIF5B, L3HYPDH, THAP6, SDHA, LIN9, UBE2F, PPWD1, CHSY1, CCDC24, MTRES1, B9D2, NSUN2, ARMC8, SENP6, GLRX, AP3M1, TNIP1, UQCC2, HTATIP2, NIN, EIF3J, PIGC, GALE, SLC25A19, CASP8, CPSF4, VTI1A, ELP2, MREG, SPAG16, GSAP, CSGALNACT2, PRELID3B, CIAO1, DSTYK, FGFR1OP2, ZNF302, CPEB3, SUSD6, TRAF3IP2, TIGD7, EXD2, GRAMD2B, USP36, PPA2, MTFR1L, COQ3, ITFG2, DPY19L4, ELP5, WBP11, ZNF548, CINP, ZNF195, TENT2, PAK6, ATG7, ANXA7, ZFYVE19, NCOA2, ANKRD52, PRXL2A, SRBD1, MCFD2, DFFA, DMC1, ARSD, ING4, HLA-F, RNF8, SHD, EDAR, RTF1, GPR137, DENND4A, TTC13, ZNF875, OGFOD3, NDUFB8, ARHGEF2, PELI1, ZNFX1, MARCHF2, CYP46A1, GOSR1, CDK10, SPG7, STX5, WWOX, ARHGAP30, EYA3, PARP1, IL23R, SUSD4, SMARCAL1, CHAF1A, PDZD11, TRIM21, STK38, ARHGAP27, CHCHD7, SSR4, PIBF1, KRAS, VPS8, LRRC8D, MKNK2, PDIA3, CYP2R1, TRABD, USP4, WNT5B, OGFOD2, AFAP1, MED14, LTAP1, DNAJC15, TM9SF4, NCKIPSD, BRPF1, ACTR10, SNX17, ULK3, DDX39B, NSUN5, NAA30, ACAA1, GTF2F2, CAPN7, CSK, ALG11, PWP1, TMEM62, RBM23, COG5, SPIDR, CCDC136, ALDOA, MYL6, MALT1, TBC1D1, NPLOC4, ZNF391, MRPS18B, CES2, KAT6A, POLR2D, TMEM175, RBM28, HNRNPD, TRAT1, FBXO44, CKLF, EDC4, UVRAG, TBCK, U2AF1, NEDD4, TNFRSF1A, GTSE1, CHRAC1, MAPK13, TRPC4AP, FBXO22, HYCC2, DHX29, VANGL1, ZC3H18, ZP3, MIPEP, TMEM87B, KLHL20, BTBD7, ARHGAP25, IMMT, SECISBP2L, NCBP2, NDC1, ARAP2, FANCA, ERCC3, EHMT1, CBX5, VMA12, COPB1, PEX13, COPA, PF4, HEXD, CCDC167, ZMPSTE24, ZNF138, PEX19, PPP6R3, NIT2, TARS2, STAG1, RPL6, MRPS15, RBBP5, SLC39A14, PPT1, NIPSNAP2, LAP3, ZNF230, SLX4IP, GPRASP3, TSLIG3C, C15orf40, NR2C2AP, COX18, MRPL11, POLR1B, NPEPPS, DEAF1, FAM177A1, ANKRD12, STK40, BANP, ITGB3BP, RNF212, GON4L, ACBD6, CRBN, KHK, TTBK2, VPS13B, TBPL1, REV3L, DNAL1, MSL3, SLC25A26, TNRC6B, MARCHF7, ZNF562, CMC1, INTS9, FDXR, HDAC8, RBBP8, CRYZL1, ARL6IP4, YY1, ABHD18, P2RX5, CGGBP1, SRRD, DECR2, TPGS2, CLK3, TMPRSS3, MICA, ATE1, S100A5, LRRC28, SMARCC1, SAE1, TTLL1, MRPL28, NOB1, GTPBP1, FAF2, TANGO2, ANKRD13C, DUS1L, UBE3B, PTPN2, ARMC6, MMAB, DCTN5, MAP4K2, ARB2A, KHDC4, SEPTIN10, ZNF517, ANGEL1, AGBL2, ZNF75A, ATP6V1H, SCAMP1, CIAPIN1, FARSB, MACROH2A1, SNRPA1, NISCH, LOXL1, ZNF45, DHX8, ANKHD1, GRAMD4, NIPAL3, NUP62, UPK2, GPM6B, PSMA6, C2CD3, ALG8, NOL10, FLYWCH2, E2F6, PARP15, TBCEL, ITFG1, FBRS, PHAF1, BUD23, MIER1, EXOC4, BCL7C, SHISA5, TDP1, SIPA1L1, ELP6, PACRGL, MFSD11, IQGAP1, ARHGAP10, BAX, CASTOR1, ELMOD2, DUT, ZNF232, BCAP29, PABIR3, GTF2B, EIF3D, KANTR, TMEM18, RNF175, PGAP1, TMEM179B, ABLIM2, CLCN7, MUC12, PLRG1, NABP1, METAP1D, TIMM50, NSUN4, XPNPEP1, STOML1, ZNF382, ABHD2, MAP3K7CL, BPNT1, WDR70, ECHDC2, RSL1D1, PNKD, EPHX2, HDAC10, GSTZ1, YWHAQ, ZNF655, AP4E1, TTC19, TIMM17B, THADA, RPS6KC1, UQCC1, HIKESHI, ANK1, AP1G2, CDKAL1, SLC38A10, MAP4K4, OAS2, WNT10A, FYB1, PDHX, SF3B4, ABTB1, RBM25, HARS2, PIGV, ADAMTS10, ZNF484, EIF5A, DOCK11, DENND4B, ZNF33B, EFHC1, EBNA1BP2, SCAI, TOE1, SUGP1, DNAI4, TSPAN6, CHMP1A, BNC2, MIS18A, INPP5A, SGSM1, NME7, NBAS, INPP4A, CEP192, PLOD1, CCDC138, PIAS2, AK5, POLR2K, SNRPD3, TRIM26, RRM2, MOK, DDX49, PGGT1B, UBE2D3, DEF6, HS2ST1, PBLD, FAM3A, UCHL3, ZNF7, MICU2, ZNF816, B3GALNT2, NUCB1, HAUS5, SCN4A, TPM4, RBM48, CNOT3, TRNAU1AP, ANKRD39, EEFSEC, MAIP1, MID2, MVB12A, FAM219B, CDK5RAP2, ZNF879, MRPL18, ITGB2, ZNF362, MAN2A2, UBA2, LASP1, NOLC1, RBL1, STXBP6, CCDC51, CALY, GUCD1, HSF5, TOP3B, SEC63, KLHL5, NCOA5, POLR2B, NDEL1, GPBP1, RSRC1, RPE, PSMA8, MTMR4, GDAP2, NADSYN1, CWF19L1, PPHLN1, TBC1D9B, TM7SF3, ARSK, EIF3G, TOR1AIP2, PPP6R2, FBXO6, MAST2, LGALS8, HERC3, ZNF77, DNAJC10, RTL10, IFT52, FBF1, ZNF726, BLTP3B, B3GAT3, RPAP2, TPP2, DDX56, PTPN9, GOLM2, INTS6, APBB1IP, ELMO1, CEP63, YTHDC2, CSAD, GK5, SNRK, EIF3H, SMAD4, ZNF528, KIF1B, IBTK, ETFDH, DIABLO, HSPBP1, EEF1D, R3HDM1, ARMC10, RBPJ, RNASE3, PPP1R21, C11orf65, PGPEP1, TBC1D23, RPS18, HTR3A, TFB1M, DENND1B, SCAP, RPL4, BDH2, FBXL17, UHRF2, TGDS, TP53I11, SCYL1, RUFY1, KLC4, ADCY7, HTRA2, ZNF257, MRPS10, KIAA0586, SS18L1, FYTTD1, PIGN, RNF187, SMIM20, MAPK14, HMMR, SEC13, PCMTD2, POMP, PHF20, ANKEF1, LGALS3BP, MLX, ENY2, PSMD5, EIF2B3, FERMT3, BRAP, HYAL3, DHRS12, ANK3, GLOD4, AIMP1, MTHFD2, NDUFAF7, SDHAF2, CSPP1, GATAD2A, ERI3, MAG, CRAT, CYYR1, DHX38, ZNF574, CDK7, CARF, SLU7, RNF167, YBX1, TMEM138, CBFB, ZDHHC6, SPINK2, P4HTM, INTS15, PRKCB, USP1, BET1L, LRRC57, DBNL, SLC35E1, COX6A1, SRSF1, SLC12A9, P4HA1, LGALS12, MED12L, ABHD5, CSTF3, TMEM64, CMTM8, C2orf42, IMP4, BECN1, CAPRIN1, COPS7B, HID1, AHCTF1, CEP70, DIXDC1, FBXO31, MRPS5, TPRG1L, TMEM234, RNPC3, SDHD, APEX2, KATNAL1, MYO9A, ATP6V0A2, APRT, ABHD16A, PHACTR4, AASDHPPT, ZMYM2, GAS2L1, UBA5, RPL32, AJAP1, IFFO1, FARSA, NIP7, TMEM87A, G3BP1, KHSRP, GBF1, NARS2, SLC9A7, POLI, SYCP2, ERLEC1, GOSR2, USP45, ATF2, ACBD4, ACTL6A, ZFR, C5orf22, RBAK, MBTPS1, RFTN1, RNF115, ATP6V1C1, NKTR, RIOK1, TCTN1, NSUN3, ZNF225, NCSTN, WASHC3, CEBPZOS, GSTM4, MTMR3, DNAJC18, LYRM7, TTLL7, TSEN54, DDRGK1, EZH2, METAP2, TCP1, FARS2, LRRC8B, SMYD4, ZNF2, PHRF1, GBE1, LMAN2, TRIM65, FAM149B1, CASP2, KANK1, DCAF13, RDM1, MORF4L1, VIM, MRPS18A, PBXIP1, SGK3, CHURC1, APEX1, ZNF234, ATF1, MAP2K3, RAD50, WDR83OS, HSP90AB1, SPG11, HDAC4, ZC3H7A, ATG14, UQCRC2, STX4, THUMPD2, NDUFV1, POP5, NLRP1, PDXDC1, WDR1, CLHC1, PRPF8, RAD1, ATG16L1, CWC27, INPP5F, WASHC4, CBR4, STAU2, PNPT1, ZNF486, COPS3, ELAVL1, PDS5B, PEX1, RAB4B, DPEP2, NFAT5, FLNA, SLC43A1, PIGT, TMBIM1, ZNF556, RBBP4, PTPN11, FZR1, TNFSF10, MATR3, LCMT1, DDX19B, SLC35D2, RIDA, PARP6, YIPF1, HAUS8, TRAPPC13, RPH3AL, SRR, TRIM23, EEF1AKMT3, XPR1, LCOR, CNPY3, OGFR, RIOK3, PLSCR1, MYG1, CAPN2, PIGH, MTX1, ATXN7L3, ZNF445, NOAZFP, ARCN1, FAM168B, FRYL, ALG5, HACL1, DTX2, CEP104, MORF4L2, METTL17, DDX11, LZIC, TARDBP, ZNF682, MRPL4, AGBL3, NTAQ1, PPME1, TRMO, SGO1, SLC35D4, ZKSCAN5, PAICS, YWHAE, TBC1D22A, DNPEP, TMEM135, DDX59, SLC18B1, TRIM8, ENPP2, PPARD, PSMA1, ZBP1, USP39, SELENOF, EPS8L2, VAMP5, STIP1, DDHD1, DLST, MBOAT7, UBE2N, PDK2, PLEKHA1, OFD1, NAE1, DPP8, ZNHIT3, XPNPEP3, THAP3, EML3, CALHM2, PRPF39, GINS3, POFUT3, RSAD1, C2orf76, ZNF10, GRK2, STK32C, CTSA, SH3BGRL, SLC25A12, NCK2, NMNAT3, ARPC3, MVD, PREX1, TMC8, SPIN1, SMIM19, SNUPN, RIPOR1, RBM17, TBCD, ANP32E, SLC25A43, ACYP2, CNOT7, DEGS2, IFT74, ARID4A, SPECC1, CD55, NUTF2, NCLN, TSTD3P, PI4KB, FBXW7, DCAF7, SDR16C5, USB1, MKKS, GNPAT, RAB3IP, CAST, MKS1, NIT1, SFXN5, SANBR, ABCB7, WDR55, SNAP47, ASXL2, TSPAN5, PARN, HAUS4, RNF32, ARFGEF2, USP20, ZNF341, SLC50A1, TTC3, R3HCC1L, SHKBP1, SMIM7, IFRD1, INSIG2, SMARCAD1, FBXO38, MNAT1, HLCS, INO80D, TMX3, COA8, HEATR5B, NPHP3, CLCN6, SDF2L1, TTL, SMC4, FARP2, NCOA7, DCXR, SCLY, ZDHHC13, HSPA14, ATF4, JMJD1C, B4GALT4, ANKRD27, AK3, CDC26, RNF19A, GNPTG, BRWD1, SRSF6, TRPV2, RAD23A, SLC9C1, DYNC2H1, GTF3C6, TRAP1, HK1, TSG101, NME6, LTBP4, CBX1, OGG1, ZNF518B, AGO2, IVD, CENPC, TTC38, ENTPD5, WASF1, ANXA6, ABCF2, MCAT, OSTM1, NR1H3, INIP, STN1, SLAMF8, ITGA4, PPP3CC, CORO1B, SMPD2, CHORDC1, C6orf52, GLB1L2, EFTUD2, MPDU1, TLR6, GLUL, UBXN1, PBRM1, AARSD1, DKC1, HINT1, ZRSR2, MED15, DDX19A, YY1AP1, GIMAP5, SLC2A5, HSPE1, SDCBP, TMEM42, TOR2A, RTF2, SUDS3, RESF1, ZBTB1, APEH, TTC27, COMMD10, LRRC37B, ERP44, DNM1L, DDX54, EHHADH, MFF, CTNNBL1, RPP14, MRPL47, PPBP, GPN3, IFT43, DHPS, USP48, ICAM3, IMPDH1, RRAGB, PMS2, VIRMA, TOMM5, FAM204A, KCNK10, PTPRS, TIMM9, CAMLG, TRIM37, DPH2, CREB1, ZNF254, WDR74, DPAGT1, PSMD6, CCNL2, GPR107, FAM227B, BLMH, RNF10, AARS2, EIF2AK2, GART, TRIM33, DBN1, NUP188, SRSF11, NSD2, HDAC2, RASA2, TAF8, ABHD4, SNRNP40, PRKAR1A, NPTN, CASK, IFI27L1, HEXB, GGCT, NUDCD1, TBC1D32, ZFAND2A, ZNF135, KDM4C, HBG2, HPS1, MTF2, RICTOR, RER1, MTRF1L, RAB5IF, MOB4, NSL1, CNTRL, RMND5B, CCDC82, NT5DC1, PTPN1, COG4, HRAS, EWSR1, DUS3L, RMND1, UCKL1, HDHD2, LMBR1, ATP23, TPRA1, ALG1, HNRNPK, TMEM154, DDX17, LYN, ZUP1, NOA1, NUMB, IPO11, SARS2, RAB27B, C17orf75, PCNX4, LIM2, PRKRIP1, ANGEL2, STYXL1, XRRA1, BCAP31, CSTPP1, TERF1, WAPL, BOLA2-SMG1P6, TBC1D31, MAPK9, NOP56, HIPK3, MYH10, API5, WDR20, DNAJB6, MCCC1, YWHAB, CLK4, ATG13, RPL17, DRG2, KCNN3, CDKL3, JTB, ACTR3B, GATAD2B, USP40, EIPR1, MOB3A, RBBP9, PARP11, WBP4, ARMH4, PIK3IP1, CCDC159, NDUFA2, HEXA, SLC66A3, TLK1, KARS1, C16orf54, RAB1B, NEIL2, NEB, KBTBD2, RACK1, KLHL3, MYL9, FGD3, PMPCB, ZNF570, ARMCX5-GPRASP2, MUL1, TRAFD1, SLC17A5, SYTL1, KDM1A, SQLE, YIF1A, CD34, COPE, SLMAP, LPXN, NDUFAF5, RFC2, GPATCH4, SEPTIN1, CKAP2L, PTDSS1, ZNF544, MTERF4, ARIH2, SIVA1, POLR2H, SYS1, CCDC163, PSMD3, SH3GL1, FXYD2, YTHDF1, WDR37, AP4S1, CENPN, IL17RE, CUTC, PRSS16, DHRS1, GAPVD1, DGLUCY, MBOAT1, RPGR, APLP2, PTCRA, ZNF141, OSBPL2, IFRD2, TPK1, BCCIP, MACF1, HACE1, ACTR3, ADRM1, TMEM182, VIPR2, ULK4, AGGF1, USP47, LPCAT3, CLIP1, SPOP, ADK, EPHB1, MPG, SPTAN1, SH3BP1, TYW3, WDR45B, GPS2, ARL6IP6, NEK11, R3HCC1, FLT3LG, NUB1, BMPR1A, MRPS11, CTSO, CRYL1, WDR6, EPDR1, UCHL5, PDK3, GFPT2, ACP2, PSMC3, TMEM219, ZCCHC17, SUGP2, GTF2F1, PAAF1, RCAN3, DMAC2, UMAD1, N4BP3, EIF1AD, WSB1, MRPS14, NT5C, SGTB, CAMK1, MRTFA, RIOX2, TIAM1, RMND5A, KMT5C, SOS1, BSCL2, PHF20L1, RAB2B, GLG1, LPIN2, ZNF582, OXA1L, AP3S1, EIF4E, SRGAP2C, DNAJC4, GRHPR, CARD8, TMOD3, PFDN4, DAXX, CCND3, NUBPL, CYTH2, ASCC2, BBLN, MDM4, QTGAL, SLC12A3, MMP24OS, SLC46A3, TMEM11, COL26A1, ABCC1, SDHAF4, ALKBH2, VAPA, RBM41, WBP2, SIRAL1, ATRX, SCFD1, NGDN, PANK3, UBE2D4, ATAD2B, LHPP, HAUS7, PTGR2, BZW1, ROBO3, TFG, DNAJC11, IFT122, OS9, SERINC1, NAA60, TRIM4, SP100, ATP6V0E2, CD96, SLC30A6, MIA3, SYN3, U2AF1L4, CMPK1, EPS15, USP5, TTC31, CDK9, PEX6, PDGFB, HDIP1, TMUB1, CBX3, SMC5, CHERP, CUEDC1, HECTD1, SEPTIN7, USP21, LARS1, PSMB5, STARD4, GSDMA, CCNH, ZNF385C, PIK3C2A, ERLIN2, DHDDS, COQ8B, THUMPD3, HCCS, DNAJC21, GMPPB, TSEN34, PDCD6IP, SHLD1, PRPF40A, AIMP2, RAP2C, DYM, TMEM40, CNDP2, SASS6, SMUG1, NDUFS5, TRMT44, SLC67A1, FAM24B, SLC4A7, REEP5, TMEM52, FAM221B, BAK1, STRADA, APOL3, KATNB1, ARTN, VDAC2, ORC4, PPOX, UBE2Z, RYK, CD28, TAF1A, NEMF, CCNC, TMEM231, KCNG2, FNBP1, SLAIN2, KIAA1328, NPEPL1, TRMT61B, GFM1, BCKDHA, ZNF431, GLUD1, FBXO48, FAM133B, GPS1, ARMCX3, NPL, PSMD1, ZNF394, CWC15, FASTKD4, RFC1, CSE1L, MROH1, GPR160, AICDA, UBTF, FPGS, BRD9, ALDH3A2, ASL, ERCC5, SNX5, VPS50, TELO2, MRPL19, ERBIN, SNW1, C1orf56, UQCRC1, ILK, FAM135A, RBM34, NFU1, NOP16, COQ6, NDC80, SLC25A22, RWDD2A, P2RX4, PDCD2, PCNP, MDH1B, MGME1, CD53, DCTN4, ARMC2, NDFIP2, DMAC2L, DHX34, ESD, CFLAR, RFT1, UQCRQ, PPP1R12B, SF3B2, NOP53, ARFGAP1, NME4, TMUB2, TRAPPC5, BBS7, SNX13, SLC25A14, PREB, GARS1, RELT, GNAS, NR2C2, WDR54, KLHL6, PSTPIP2, CYRIB, DCP2, CLTA, SAR1A, TIMM21, USP33, NR2C1, MRPL3, FLVCR2, NNT, TMEM116, NFX1, AGO4, CSNK2A1, CAMTA1, RTCB, VEZT, FTSJ3, TRA2A
